Gene lists read by software from the paper's tables and supplementary files (Rummagene). Names were converted to human gene symbols, whatever the organism studied; row order is not kept.

Genes (691): DRC11 PDE9A EPPK1 HLA-DPB1 PIK3IP1 HCCS FNIP2 EXOSC10 FGGY FRMD4B DHDDS GIGYF2 HSPH1 GAK DCTN2 ELMOD2 PDGFB GLIPR2 FAM241A FKBP4 EIF4G1 FGR LAG3 HLA-DMA CEP83 CKS1B HIC2 KLC1 DVL1 FUCA1 DPCD ENOX2 ECI1 EIF5B MEOX1 GINS2 DMAC1 DPF2 CNOT4 GLTP DNPEP GPHRB DDOST EME1 PATL2 E4F1 CLU GNPTAB FBXW7 HAUS3 DUT FBXL19 KLF4 GIPC1 EMSY DPY19L1 OSBPL10 DUSP16 FLOT2 SCYL3 NDC80 FBXL20 FBLN7 GPRC5B EPB41L2 IFT81 COQ8A IL15RA HLA-B INPP1 HGD HOMER2 FMNL1 MED10 ELOF1 SSH2 ERO1B DDX39A CXXC5 GBE1 ELAC2 FBXO7 EPC1 EXD2 GPM6B FNBP1 HKDC1 GLCCI1 FPR1 FOSL1 DNAJC1 TCF19 EED DIS3L EFEMP2 ELP1 CSPP1 MICU3 GADD45B GFI1 EIF4ENIF1 EID1 FAM234B GOLGA5 HAVCR1 DTX3L DRC8 ELOC EIF1 HGSNAT EGFL8 FNTA MPZL3 MRPL46 GDE1 GIMAP4 CRLF3 GPX1 GCH1 OPA3 ENTPD7 ICAM1 GIMAP7 CTSV FADS1 EPM2AIP1 IL12RB2 DTX2 CHKA ERI3 EML4 GGPS1 GALT HLA-DQB1 ECT2 FCHSD2 CORO1B FLT1 GPD2 IFIH1 GLT8D1 IER5L RPL8 GALC GLRX FUBP3 MAK DENND4A EXOC2 LCMT1 FOXK2 HOXB4 CPNE3 FANCF EIF4A2 HLA-DQA1 GDI1 EXOC6B F11R FOXN3 GGT1 EDEM1 FILIP1L DUS3L GPR107 E2F8 ETFB HLA-DRB1 ENDOD1 EOMES SEC63 MGAT2 HLA-DMB IKZF3 KCTD20 HSD17B8 ESM1 HEMGN ERH FBXL3 ETFA DHX9 FER ELMO3 HK2 ETS1 GSN HIVEP2 ERI1 GOLT1B GTF2F2 HYAL2 GNA15 DDAH2 KLF9 EPHX2 GPATCH2 FDFT1 FBXO34 GPRASP1 FGFR1 GMEB2 SCO1 HEATR5A IL18RAP GZMA GTF2F1 EHD4 GSTCD INPP4A FNDC3A NDOR1 GPR183 NFKBIE GEN1 EMC1 RRS1 FCHO1 EEF1B2 HLA-E KLF3 EIF2S1 DET1 GNE FRMD5 GSTO1 PGAP1 EIF4E3 FAS GADD45G GRINA DIABLO PHF20L1 EEF1G FAF1 KLHL32 PIK3R3 GPATCH1 FHL2 FOS MID2 FGD2 ITGA4 GMFG FAM177A1 EIF3I EBP GNS POLR2H JOSD1 RNF207 FKBP7 EXOSC6 FURIN ETV3 EXOC3 FOSL2 FSIP1 MAP3K13 GAA DEPDC7 F2R FMR1 GTF3A ENKD1 IFIT2 FGD4 ETV6 HMOX1 TRIM52 FADS2 G3BP1 GABPB1 FAR2 ICE2 FAM193B DEPTOR LRRC19 TDRD7 EVA1B DLGAP5 FLNB HCLS1 HYI GSTP1 EMB SAMSN1 FOSB FLI1 FLYWCH1 FAM241B ECHDC1 LPXN MXRA7 ETAA1 EOGT EXOSC5 FH FANCA DNAJC5 FBXO6 JAK3 FHIT ERN1 EIF3J FBLN5 EMILIN1 IER3 DERL1 GALNS GPAT3 GCHFR PCYT1A CD40LG LRIG2 GBF1 G6PC3 E2F6 ESPL1 EMC2 EXOSC2 GMIP HOOK1 FKBP1B HDAC5 SPIRE2 HARS2 EIF2B1 DUSP19 KDELR3 GNG7 GNB5 GPR137B IQSEC1 FIBP FLVCR2 G6PD DDB2 SLC25A3 TSLIG3B FERMT2 KIF20B LONRF1 DYRK2 GTPBP2 EEPD1 GNAQ CLIC4 GALNT10 GZMK OPRL1 FAM78A FAM117A ID3 POLR3G ESD HHEX ELL2 FOXRED2 GFOD1 HAUS2 FCGRT DPAGT1 RHOC GAS2L1 EPHX4 GABBR1 LMO2 GPI FSD1L KRIT1 ERICH1 FAU FEM1A GEMIN4 EXOSC3 LRRN3 FSD1 EXO1 ERAL1 KANK1 NAA16 DDX54 DLX2 GBP4 TBCCD1 GPATCH4 HEXIM1 LGR4 FAM168A PARP11 HK1 ERRFI1 FAM32A PARD3 EPHX1 CYTH1 DNAJB6 FANCL EIF6 GBP2 ESS2 CCDC152 CD8B FXYD5 ELOVL5 FAM50A GYPC DNAJA4 GP5 GPR65 ENY2 GPT2 GLIS3 GCSAM FAM3C IL4R PAN2 HMGN2 GHITM FAM76A ERP44 EPN1 DNAJC19 PCOLCE FAM91A1 GLO1 IER5 FYTTD1 EXOC1 SIRAL1 GRPEL2 EBF1 ISM1 GPX7 ERP29 DYNLT3 COMMD2 GNA11 GOSR1 FICD HERC5 CMC2 FBF1 ESYT2 FARSA DNAJB4 GLB1 GK IL17RA IRAK3 FAM135A DHFR EARS2 KXD1 HSP90AB1 INTS3 HMGB2 CREB3 HLA-DOA DYNLL2 HPCAL1 GTSF1 CYP4V2 ECPAS EZH2 USB1 HABP4 LRRC63 IL13RA1 PARP3 EZH1 EXTL3 GABPB2 GIMAP2 G0S2 FAM222A EIPR1 LARP1B GCAT MKRN2 HERC6 FGD6 GGACT GBP6 HMMR FAM217B FAAP24 FOXN2 FAM53B DTYMK FRMD4A GPR155 CXCR3 EXOC4 HSD17B12 GIGYF1 EBNA1BP2 GID4 FBXO2 GRIPAP1 JAML GPKOW ERI2 EMC7 FNIP1 IFI44L GYG1 EIF3C FMC1 DTD2 ECI2 PDZK1 FECH FOXJ1 FABP5 GPC1 HAUS5 EIF2B2 ITGB1 IFT27 EDEM3 EXOC8 FBXO9 FLCN GNB4 HELQ GAPDH ECSIT DAXX EFTUD2 MTREX GYS1 FYB1 GM2A DENND6A SF3B4 FAM3A FKBP5 NKD1 GNG2 GINM1 ZBED11 DMWD DNPH1 NREP GSTK1 HAVCR2 ICAM3 FEZ2 IFIT1 GLE1 EFHD2 FXYD2 GBP1 HSF1 EPHA1 COLGALT1 GRIN2C EMP1 ZNF653 HSD17B11 FSCN1 GSS FIGNL1 GLRX5 FBXO21 HES1 GLIPR1 HACD1 ESF1 GALNT7 EVL FASTKD2 EXPH5 DTL HCFC2 FARP2 EIF2AK3 EGR2 GGCT GRIP1 SPDYE1 GRHL1 EEF1AKMT1 IGHMBP2 FANCG HACE1 GATAD2B FBXO30 CCNF CYBB ELK3 IFITM1 FAH HCST IL18R1 HNRNPH1 ELMO2 EIF3F DCTN4 FBXL14 FADD FCMR ENO2 ELP5 DSCC1 GCNT4 FRAT1 GIMAP6 EXT1 IL17RB IGIP EEF2 EIF5 LCOR EMC9 ESYT1 FBXW8 FBXO42 EMC8 FCGR1A DNAH8 EGLN1 GPANK1 IGF1R N4BP2L1 SEC14L1 GPR34 DUSP5 ERCC6L2 MAP4K4 HSF5 FAM13A EIF3D MTHFD1L EEF2K ERMN IL1RN EPSTI1 GALNT1 IL11RA LY6E KCTD7 EEA1 FBXO45 GON7 GPAA1 EVI2A FKBP15 GALNT11 FAM216A GNAI1 GRN EPS8 ENOPH1 ITGAL IBA57 MAD1L1 LILRB1 DYNC1I2 HNRNPM FUNDC1 GALNT2 MSS51 HAUS6 FBXO40 DHRS1 GADD45A FOXP1 FOXO1 HINT1 HVCN1 FOXO3 HSPA1A GTF2A1 EIF2AK4 FAM222B DR1 FARP1 GALNT3 GGA1 GIT1 HIVEP3 FBXL5 TAF3 GLRX2 FCGR2B GCFC2 EIF3E INIP
Column: BLOODA_ADV-2025-015894-mmc3.xlsx-Gene_Sets-Unnamed_51

Genes (665): LTB4R HYOU1 POLR1A DHTKD1 GPM6B EBAG9 GNPTG IFT172 EFCAB11 ICAM2 ZNF800 GBA2 GAMT HMGXB3 HEXIM2 FBXL12 ELOVL6 GPR65 DCK FRMD4A FEM1A EIF3B CDIPT GM2A ELOA HEATR1 IDH2 HABP4 L3MBTL3 FXYD7 FAM185A FANCA GOLGA3 FAM199X EVI2B ECI2 DNAJC9 EIF2D FAIM FADS1 IFI27 FBXL15 HNRNPK GDI1 EZH1 IRF2BP2 F2RL1 IFRD1 EXPH5 GLRX ERN1 ERCC2 IL7R DYRK2 GALM IL11RA KMT5A HHEX EGR4 ENTPD4 ID1 GOT2 FCGRT MBD5 GPS2 FGFBP3 DESI1 ID2 MZB1 MORN2 HNRNPF IDI1 FCGR2C HEG1 ERP27 ERG28 HDAC5 NDUFS1 ETHE1 SARS2 HECTD2 INSR FBXO5 GNAQ FCN1 DNMT3A PMEPA1 CHPF OTUD7A GOLM1 IL12RB1 EIF4A2 ERMP1 GNL2 GNAI3 E4F1 FEN1 ELMOD3 GALT HSPA1A DCUN1D1 ECT2 ESF1 DPM1 GFI1 GLDC HSPA14 RPS13 EGLN3 FBXL14 FCGR3A EIF3D HSD17B8 FGD6 GALNT2 HDAC11 ENOPH1 GZMB GPAM CCNI G2E3 FBXW9 DDX59 COA3 ERLIN2 SEC23B COX17 GOSR1 FAM89B HBB FAAP100 DDT GRAP HACD1 ENGASE ETV6 TSLIG3A ERICH1 DPAGT1 FANCG NEK6 EXOC6 LY9 PIGC FOXP1 GIMAP4 FASN FOCAD IFIT1 GOLGA4 MIER1 HDAC4 DPP3 GLT8D1 IFT57 GLB1 GPD2 SEMA3A SYNE3 EFNA4 FYN FARSB EIF5A GRAMD4 KIDINS220 GPR34 HNRNPC IL17RA HIC1 FOSB FGD4 HAUS6 FBXO33 HOOK1 ITSN1 FAM3C EIF1B JAK2 CCDC28B PCP2 GPR132 FYTTD1 GZMK IL17RB HAUS5 FBXO42 FBXL18 MTMR11 EIF1AY GBP2 TNFAIP6 HSPA1B ELAC1 GALNT3 GRWD1 CXorf38 GNA15 GRHPR FLOT1 GOT1 GFPT1 EIF1 GOLGA8A IDH3B GYS1 FEM1B GLG1 STAR TIMCC MLF1 COA6 GPR146 ERRFI1 TXK GPR25 EIF4G3 FASTKD3 FHL1 FDFT1 GADD45GIP1 EIF4A1 GPR107 EZR FAR2 GSTZ1 HMGCR EMC8 FOSL1 DNAJA3 LEPR ELP2 GRK2 HLA-DOA EIF2AK1 FOXN3 EMP1 HERC6 ITGAV GNL3L GIMAP6 GTF3C4 GIT1 JUP MAT2B NELFCD SERPINF1 EVA1B EHD4 IL1R1 EEA1 GNGT2 KHDC4 FBXW11 GPT2 ID3 GCN1 IL2 GPR55 FOXO4 GALNT12 DUSP11 FNBP4 FAM76B FBXO21 FAM162A GPR157 JUN MCM3 IGF1R GTF3A PDZD11 DCAF1 DTNBP1 DYSF COMTD1 LSM4 GBP6 KLHDC9 LAMA2 DOK2 EHHADH IL15RA NOD2 GCA HSF4 EIF1AX FIG4 GLIPR1 FBXO22 IFITM1 CYP2E1 HEBP1 IKBKE CRBN ITPRIP GPR18 FRMD4B HSPD1 FYCO1 GADD45G MLLT1 ENTPD5 GRK6 F8 SGO2 MAMDC4 FBXL6 HAGH FCHO1 DDX6 ENG GBP4 FHOD1 HS3ST3B1 FNDC10 MAGED2 GTF3C5 ESYT2 ERCC1 GPCPD1 FASLG DIDO1 ENY2 IKZF2 EVI2A GALNT1 GNG10 LANCL1 EPM2AIP1 DHRS1 GMFG FCRL1 FOXM1 FKRP HLA-DQB1 FNTB ENC1 EIF4G1 FBXO46 TSLIG3C PPM1L FASTKD2 ESCO1 GIN1 EP300 F5 INSL6 DDX39A DNAJC10 DNAI2 CREBL2 IMPACT EPC1 FGFRL1 GLI1 NRIP2 GRAMD1B DBF4 GNG5 INPP5B FBXO38 HLA-DMB HK2 ISYNA1 ITGA6 GPANK1 PAQR3 EMP3 EPC2 LAMTOR3 GNL1 FOXRED2 GPR160 ETS2 OPTN FCGR2B DMPK FAM241A IL10 MYH9 ENTPD1 FOXO1 GIPC1 FAS GAA IL1B SACK1D GABBR1 FCGR2A E2F8 DCAF11 EDEM1 ERI1 MRPS22 ILF3 SSR2 FOXB1 GAREM1 GORASP2 FAAP24 FAH GCH1 IRS2 FAM204A GALNT6 FOXK1 HK3 LILRB2 FOXP3 FOXJ3 HYKK EIF3A GEMIN6 FAF2 ECHS1 PGGHG GAS7 KLF7 FGD1 LAMTOR1 GPR174 EIF2B2 GPRASP2 ERP29 FCGR1A FKTN ERLIN1 GNS G0S2 ERGIC3 LRG1 DSE GATA3 LAMP2 GOLGA2 LETM2 ERAP1 NLGN4Y FTH1 EXOSC1 FBLN2 GPR137B FAM8A1 GLUL FHIT MTHFR EXOSC9 ELF4 PLA2G6 EML3 EXTL2 DEF6 GEMIN4 ERI3 GPR155 DIAPH1 GPX7 TCEAL8 SLC25A46 IRF9 HLA-F IQGAP1 F2R GPR183 HBS1L ELOF1 GALNS DYNLT1 GTF2A1 FAM135A SDC4 TANGO6 G6PD INTS5 DTL FARSA DNAJC3 EXOC8 MBOAT1 DOCK5 ECPAS LCK PROSER3 EXOC5 FBXW8 IL4R HMGN5 PCED1B GPATCH2 LPIN2 GNL3 FTSJ3 ELL2 GBP3 PHACTR1 DYM HSPBP1 EBP HLA-DRB1 DDA1 MYOF HMGA1 EFTUD2 MCCC1 PARP16 ESPL1 GALNT11 GK EIF4B FABP5 FRG1 FRYL FNDC3B GSN HCK FBXO30 GPBP1 HBEGF LY6E EMB E2F5 ELAC2 FNTA FER GMPPB FUT4 F2RL2 GPHN FBXO44 FPR2 GKAP1 HECTD1 FAM120AOS PDE6C EPB41 FKBP4 ELP4 FLNB HOXB2 CHD3 CKS2 IL15 ICOS EVL SACK1G GSR ITGB1BP2 EXOSC7 COQ3 GALE GALNT10 LRFN1 FXYD5 HNRNPD EFHD2 GTPBP4 GPHRB FRMD6 DNAJB2 FCHSD2 IKZF1 GSE1 GAS1 GCNT2 GNMT EAF2 FCAR RHOU HBP1 IMMT DYNLL2 HES4 FAM110A TGM1 IQCC GCNT1 GADD45B FAF1 FAM111A ECI1 DLGAP5 HDAC1 GLRX2 FANCI GABARAPL1 PIK3IP1 FBXO45 ELP5 CD46 FLT3 GSTM1 HLA-E COG1 GGNBP2 KANK1 CYB5D1 JAKMIP2 ERBB2 FAM43A MCAM HIP1 IGSF9B MYO6 KCNK5 PITPNM1 EARS2 ESCO2 GLIPR2 HERPUD1 FNBP1 GNA12 HERC2 EZH2 DPP4 NECTIN2 IL1RAP EME1 DEGS1 ERAL1 EED GBF1 GUCD1 RNFT2 HSPH1 DNAJB1 GDAP2 FXN GID4 ELOVL5 ELK3 CTNNA1 EEF1E1 EML4 FRA10AC1 ELL EXT1 EXTL3 EGR3 DUSP19 WIPF1 DHRS7 FBXL8 EXD2 DAP MRC2 FKBP11 FKBP2 IDUA GIT2 GADD45A GNG11 HLA-G GNB4 GABARAPL2 ZBED11 PIGP GMIP IER5 FDX1 DPY19L1 FOS DRAM2 GSTO1 FNDC3A GLB1L2
Column: BLOODA_ADV-2025-015894-mmc3.xlsx-Gene_Sets-Unnamed_52

Genes (702): MDC1 ENOPH1 FIGNL1 HBP1 EPDR1 FKBP5 HIC1 DDHD1 FEM1B FAM110A GMPPB FYB1 FASTK GNAI3 GGPS1 GRAP2 EMC8 FAM120C PDK4 GNA12 HOPX IGSF11 FN3KRP FDFT1 FAM78A GCHFR DOK2 GSTM1 GGACT FAM193B G6PC3 LDHB EMP1 FLII EIF2AK2 FADD LATS2 FCHO1 FGL2 LRRC58 GPKOW CRIP1 EIF6 GLMP N4BP1 FASN HILPDA GUSB HECW2 IFNGR2 HEG1 EXOSC1 FAS IFI35 QTMAN KANSL2 GFOD1 KPNA6 CUEDC2 GINS2 GPR65 ESCO2 DENND1B DUSP8 EIF5B FAR2 EIF3L MTMR2 COPG2 ELL GINM1 DUSP2 DLL1 EIF2S1 FXYD5 GABPB2 ENO1 ETNK1 FBXW7 GREM2 GEMIN2 HPS1 IFIT5 F12 GIMAP1 FLVCR2 LDLRAP1 COMMD2 FASLG ISY1 G2E3 GLRX FGD4 GZMB HK3 ESS2 EIF4A2 FADS1 FBLN7 IL10 GCNT1 GPLD1 GATA6 ITPKB ERBIN GPR171 HIP1 GSTK1 IFIH1 LYRM1 FTO ETFB ENO3 ENTPD7 ETS1 GADD45A GTF2A1 WNT1 IL17RA HGH1 CMC2 EPS8 FNBP1L CTC1 FARSA GSDMD ITGAE MELK LRRC46 GPHN ELOC ERGIC2 FKBP2 HCK CD7 GPD2 SH2D1A KLRG1 GAR1 GNPDA1 GID4 DNAJC9 FMNL3 FAM133B SLC75A1 FN1 ENKD1 FYTTD1 HIVEP3 DICER1 FAM53C IGF1R ERO1A NOG FBXO33 FBXO45 DPF2 HMGN3 IFIT1 RNF10 EBP IFT20 IDS DAPK2 FMR1 FURIN ENTPD4 DUSP16 GZMA FLOT1 GCA IDH3A EPHX1 FBXO46 LLGL1 MVD FBXL15 EVI2B GRPEL1 SLC26A11 SIRAL2 ERMP1 PHLDA3 JAM3 MOB3A MYH7B FAM241A IL12A GALNT3 HAX1 PDE9A PLA2G6 GLIS3 HTRA2 GPBAR1 ELP3 GPR37L1 ESYT1 NUDT16 FHAD1 GGA2 GSAP FAM217B DYNLT3 HIBCH IL32 GRHL1 GPR68 GRAP GPN1 GPN3 GSTO2 F2R EI24 GORAB IKBIP DNAJB2 IGIP SH3BGRL DCUN1D5 SMAD9 COX17 GBP2 GLRX3 GBF1 FRAT2 EIF2B2 DIP2A GPR146 SFMBT2 F8 EXT1 KCNQ5 EPAS1 IFI27 GRAMD4 GALC GADD45GIP1 HNRNPLL DR1 EARS2 EID1 GNA13 GMEB2 EIF3A FAM199X FXYD1 EPOR HERPUD1 GSTM3 GDI1 HAUS4 FHL1 GABPA FLAD1 HECA GPR183 FNDC3A TLR3 GPR84 HMGCR ERH HLA-DOB EML5 GLUD1 GSPT1 KATNAL2 EXO5 CDK1 MRPL24 ERCC6L IL6ST INTS9 GAS1 IRF7 FUT8 FAM107B GRB2 DNA2 DUSP14 GIMAP8 EIF1 MIMS1 EXOC7 HLA-A DHRS1 FLVCR1 PRR14 HADHA HIGD2A KCNQ1 EXOSC4 HAAO ERCC1 FOXK1 GDE1 GRIPAP1 EIF4E2 GRK2 IL22 DYNC2LI1 TSLIG3B FAU EPC1 GK IPO8 GORASP1 FASTKD2 GDAP1 GART FPGS EGR2 EXT2 EVL DDX56 IER5L RTN4RL1 F2RL1 H6PD GGH CYSLTR2 KDM6B ID3 FKBP3 FLOT2 GMPR EMC9 PER3 TCERG1 GPATCH4 FBXO22 GALNT11 HLA-E HDAC10 HPGD FAM174A HAUS2 COTL1 GLMN IQCE DENND1C GIMAP6 PRP4K PLCH2 HS3ST3B1 F5 ERN1 EMP3 GOT2 DNAJC13 KRT1 FGFR1OP2 GAS7 FAM111A FXR2 MRC1 PP2D1 FOXO3 EMILIN1 EIF4G3 GFI1 EIF1AX HELB HSD11B1 EIF2AK1 DZIP3 OXT EIPR1 EIF2AK3 EXOSC9 HMGXB4 DCAF8 GON4L IKZF2 ESD ECE1 DRAM2 KCNA2 PCNX1 FAM3C ECPAS GALNT6 FOSL2 GEM HIF1A NIPA1 PDE5A GKAP1 HLA-G TTC23L KCNA3 ETHE1 GRAMD2B EFNA4 HIVEP2 GLO1 KBTBD7 FEM1C IFT43 CD6 GNG4 GTF2H1 LMF2 EXOC2 PIBF1 IFNLR1 ERP29 HSD17B11 ESCO1 FIG4 GIMAP4 INIP G0S2 HBA2 GNAI1 GANAB IFIT2 FBXO36 LAPTM4B IL2RA GBE1 FBF1 FLNB GSE1 FLT3 HINT1 GAMT IL15RA GBP4 MAP2K7 FAM43A SACK1D DNAJA4 IFNG FICD ENTPD1 EDEM2 FKBP1A FXYD2 FNBP4 ESRP2 MLLT11 FAM222B PIK3R4 FOXK2 EME1 FTH1 GBP6 EEF1AKMT2 FKBP14 TSLIG3A MCAM ENDOD1 GPRASP2 HERC1 PDCD1 GAS2L1 GID8 FCGR2B FAM120AOS DNM1L DUSP5 GTF3C6 CHURC1 DEDD DAAM1 GTF2E2 SELPLG FGR FBP1 GNS CCL4 FRMD6 ITGA6 FAAH HEXB EVI2A KALRN ITGAX FMNL1 ID1 IFT57 GTF3C1 GLTP PDE6A ELF2 HSP90B1 EFR3A GCK FBXL2 ELAVL1 FBXO15 ERO1B ENPP2 IFI44 FCHO2 GPX2 DCP1B HSD17B6 DDB2 ESM1 GAB2 MAN2B1 PSKH1 EZH2 ICAM1 FIP1L1 EIF2B3 FCRL3 HLA-DRA ERICH1 GABBR1 GAREM1 GAL3ST4 TCN2 FARP2 FGD1 MAF EIF4B NIF3L1 FGF22 NPM1 IDUA IRF2BP2 GOLM1 GPATCH2 ESAM EIF1B HLCS FGD6 IL21R MALT1 FCGR2C ENG PGGHG IDI1 IFT74 E2F7 HOMER1 MAP3K4 DUT HNRNPR EHD1 FPR2 INPP5A FAAP20 INPP5K FNIP1 PIM3 IL3RA EPSTI1 EZR ERBB2 HEBP1 GLCCI1 HAUS3 DTNBP1 GUCD1 GPR137B EIF2S3 IRGM HPS5 LONRF3 GPHRB ESYT2 FAAP24 DNAJC18 IL27RA FTL FBLN5 EPC2 GNE DYNLL2 IGFBP4 EDN1 DDX11 GPR35 GCSH IRAK4 JADE1 GMDS FUBP3 FEM1A FOXO1 ESF1 FBXL6 LDHA HSPA1B GLYR1 FBXL8 JAKMIP1 CREB3L4 FER ETS2 IFRD2 GNB5 FCER1G FHOD1 DIMT1 ERBB3 LAMTOR4 GNMT FCHSD2 GRK3 FAM184A GPR25 ENTPD5 KIAA1143 CHRNB1 EIF2B4 GNB4 NOL4L HDDC3 FOXP1 PIGM IL18RAP GALR2 ECT2 STT3A LTBP4 POLM ETFDH HMG20B FEN1 MRPL20 SEC24D ME1 ERP44 IFNGR1 DNAJC19 IMPDH2 ELL2 HBS1L FAM135A OCEL1 FUNDC2 GLS GPT2 SCARF2 FARP1 HUS1 GIT2 DPP4 WDR97 FABP5 PYHIN1 EDARADD COMMD5 INTS14 GPRASP1 EIF3D PLAG1 GOLGA2 EHD4 FANCL GPATCH3 FOXO4 GAB3 FAM91A1 RPS8 GRINA KDM7A TNFRSF13C LGALSL ERI1 HERC4 KTN1 INCA1 FBXW4 HDAC2 FES HPS4 GNPNAT1 GFER GALNT1 FAH FAM229B MCM4 GABARAPL1 GNL3 FTSJ3 MCCC2 HIC2 IDNK HIVEP1 EFTUD2 GNL1 FAM50B ITGA10 DSTN GALNT7 EXOSC8 STK25 DUSP6 EPB41L2 EPB41L3 OTUD7A EMB FANCI EGR3 ERLIN2 KPTN
Column: BLOODA_ADV-2025-015894-mmc3.xlsx-Gene_Sets-Unnamed_53

Genes (703): CRIP2 HARS2 IFI27L2 FOXK1 EXOC1 TSLIG3A ENO3 ELP3 FAM111A PARP14 GPI CDC26 FOSL1 GALE GOT1 GFI1 IGSF9B MAD2L1 FAM241A INPPL1 FXYD5 GCNT1 PECAM1 ID3 FABP5 EVI5 IBA57 IRF6 DRC8 GART EIF2B5 FLI1 FES FSCN1 GPR34 LTV1 SHMT2 FBXL20 GRK2 MIMS1 FGFBP3 FRAT2 GPRC5B LAGE3 GAMT HCAR2 SLC43A2 FOXO1 GABARAP POLR2J2 HIPK1 MCRS1 ID1 GNAQ GSTM1 KAT8 EIF4E3 HCCS GLO1 FHIT FMR1 FAM89A PLCL1 ELOVL6 DPAGT1 FCGR2B FASTK DNAL4 KBTBD11 EARS2 EIF6 FAM32A FAM3A FRMD5 G0S2 GLMN EIF1 GABARAPL2 FICD FAM185A FOXJ2 EPS15 MCF2 HINT2 FDXACB1 PLCXD2 GBP4 GPR68 PLPP5 GINS2 DENND4A KSR1 GPA33 FNTB RASSF4 FADD FGFRL1 MRPL58 KIF13B FARP2 DYNLT3 ITPR3 RNF19A FAM171A1 GTF3A GGT7 FAM53C GEM COQ3 FGD2 ETHE1 ELL GPR137 IER5 FAF2 GP1BA CSNK1D GNS FYCO1 GZMH GRK3 NBEAL1 FOXN3 MAPK11 EXOSC5 DLGAP5 GOLGA3 DCTN5 KDM2A ERCC6L ERLEC1 GLOD4 LIMA1 LRRC1 GK GPX7 HGSNAT JOSD1 ELP5 GNA12 TSLIG3B ERI2 ESD FLYWCH2 HMCES IFI44 EPHA4 HSCB PLD1 EXOC2 ENC1 ERRFI1 HLA-B DTX1 ERG28 DCUN1D3 HMGN3 IFNAR1 ETV6 SMAGP KLC2 HPDL IFNG EIF3G IPO5 E2F3 SDCCAG8 FAM234B SUCLG2 JAK2 GREM2 EXT1 ITPRIPL2 FANCG GPX3 ERICH1 DPY19L3 GTF2F2 GUF1 IPPK ICAM2 DNAJC1 GNL3L INCENP HEATR5A FAM168B IREB2 TNFRSF9 GID4 GM2A HMG20A GAB3 HGS GZMB HPRT1 FOXM1 EPHX2 EIF3J INPP1 CLIP4 ITM2A PSME2 FOXP1 GPAM KCNA3 EOMES GDE1 FSIP1 FRMD6 CDK5RAP3 FH QTMAN ETFRF1 GGACT FCHSD2 EIF2AK3 EHMT1 GALNT6 SLC16A4 FUNDC1 FBXW4 FTO HIVEP3 HCFC1R1 MAPK8IP3 E2F2 GPC1 FGR ENTPD5 LEF1 FAM76A GRSF1 GAPDH FNDC3A HIBCH EIF1AX GNA11 HEXIM1 GPR183 GLIPR2 LDLRAP1 NDRG4 GANC EDEM3 HIPK2 EPB41L4A ESCO2 HSD11B1 GSTO1 CTNNBIP1 MIMS2 DTWD1 HRAS FAM13A FOXRED2 HS6ST1 EMP1 DZIP3 EPC1 IRS2 IQGAP2 ING4 GFOD1 SEC61G HSP90AB1 IL4I1 FYB1 KLHDC2 LARP1B HSPA1A GRAMD2B HSP90B1 NUDT22 GBE1 EIF4EBP2 HSD17B1 IGFBP7 GPATCH3 EPDR1 FRMD4B ERLIN1 GOPC GPR137B HBS1L HDHD5 ENTPD1 DPY19L1 GABARAPL1 LMNTD2 GPAT4 G3BP1 GGNBP2 FN1 SACK1G EXOC6 MRPS5 EIF4A2 PGRMC2 EXOSC8 IRF9 GGA2 GYS1 HGD GSTM4 GABPA CPNE3 HIC1 IL12RB2 FMNL3 FRMD4A LGMN GNB2 IFIH1 HECTD2 GMDS KIR2DL3 DHRS1 PCP2 EREG KCTD3 FOXRED1 ESAM ING1 FGFBP2 GNG8 FBXO5 GPR146 GNG4 DRAM1 FIGNL1 GDPD5 FASTKD1 FKBP4 GTF2B FCGBP NUP107 KLHL27 EMC3 ITGB4 FBXL17 SLC60A1 GCAT ISYNA1 GADD45A FITM1 IL15 GSPT2 FBXO15 FANCF GPX4 LZTS2 DNAJA2 CHRNG EDEM2 HAUS8 FBLN2 GBA2 GRAP2 LGALS3BP MRPS2 IFITM1 DOCK9 DNAJB13 EPS8 DEPDC5 GTF2H3 DUSP5 IL1RN GHITM GFM2 FLT1 GBP1 DHX34 NCAPH2 GSTK1 ITPR2 IKBKB GRAMD1C SEMA4A ITM2C EIF2S1 GCHFR GON7 ENO1 GLIPR1 GAS6 HERC1 SH3BGRL2 FADS2 PIGO FNIP2 FGL2 IDH2 GEMIN2 FSTL3 HRH2 HAUS1 DIS3L2 GGH EVL MRPL51 DBI TM2D1 FBXW11 HSPBAP1 HSPB1 FYTTD1 ERI3 GLRX FANCB FRS2 ERH EID1 LAS1L LOXL2 FDPS FLNB PLBD1 LILRA5 EVI2B F2RL1 PARP8 HDAC7 GPR15 ERMN DDB2 DEPDC1B EZH2 HAGH ETFA HLA-DOA EPHX1 HADHB FAM120B KDELR3 HLA-DRB1 GCSH MPZL3 GLRX2 PHF21A FLII GORASP2 HUS1 GPAT3 EME1 DIP2C KIAA0825 EPAS1 FBXO4 ECI1 GPX1 CENPE HUWE1 FADS1 FEM1B GTPBP4 GLS EIF2D CYFIP1 EDEM1 FCRL1 MMD FLOT1 UGDH IPCEF1 SND1 HK1 GTPBP2 F2R FTH1 FNBP4 EI24 HMGCS1 GSTM3 GRB2 GGPS1 IFIT2 FUNDC2 ESPL1 HCFC1 EHD3 CD248 IRF2BP1 FASLG FILIP1L GALNT11 PLAC8 WNT2B DYNLT1 FAM133B IL11RA KPNA6 MELK ISOC1 KLF10 GLCCI1 FOS ELF4 ERLIN2 TBX19 FASTKD5 HPGD GOLGA7 NAPSA GRINA IKZF3 ETNK1 EZH1 HELLS KDF1 PHKB NR1H3 HACD3 MAP4K4 IL7 GRK6 EXOSC6 FAM13B FHL2 HSPBP1 EYA3 FAR2 ELL2 FOXO3 KCTD12 GKAP1 LLGL1 NUDCD3 EXO1 GSE1 RPS10 FKBP2 FAM204A ETFB HSP90AA1 DUSP6 FCMR MMRN1 FBXO33 MCL1 FTSJ1 HEMGN FAM117B IGSF8 HK2 DENND3 FAM76B OFD1 ESRP2 GTF2IRD2 FBXO31 GCA GFM1 KLRK1 GREM1 GMEB2 FUT8 TFCP2L1 FAM161A THBD PPP1R10 FBXO21 KCNN4 ENPP4 EED GNG10 ITK HDAC11 GRAP IFT80 GATAD1 ILF2 GNB5 FANCE GALM IFIT1 HABP4 GPR171 PER2 EPHB6 GALNT12 HDAC1 HERPUD1 GADD45B HOMER1 FAM107B FARSB IGF2BP3 GRB10 IL7R GLCE FLVCR1 HADHA GTF2H4 HOXB3 GPRASP2 HYKK MCM6 HPGDS FBXW5 ESYT2 EWSR1 ELOA ETS1 HMOX1 GNG5 ENOPH1 DYRK4 HSF5 EIPR1 DYNC2LI1 EVI2A KIAA0040 ENG EPM2AIP1 ERGIC1 GNAS HLA-F IFIT3 ENO2 ITGAE IL15RA GEMIN8 FAM91A1 CPEB4 IRAK2 HADH F8A1 FCGR2A GLA GPR65 FNTA GRIPAP1 IL4R GIT2 ERBB3 DPY30 FBXL8 HHAT DRC4 FAM117A IL17RC DERL1 FHL1 GIMAP7 G6PC3 HBA2 ITPR1 IL23A EIF2B3 GPHN HNRNPK IMMP2L ELMOD3 ERP29 GSAP NIPSNAP2 EXOSC9 EXOSC7 IRF2 OCIAD2 EXOC4 KBTBD8 KXD1 IER2 IQCH GDPD3 FAM162A GSTA4 GPR160 KLF2 GYG1 GMFG GGCT PELI1 IFT27 GALNT1 FRMD8 FAS ELAC2 EIF2B4 FAM43A DNAJC9 GCH1 HERC2 EMC6 GMPR PTPN6 GLTP EIF4G3 GMCL1 GPR18 GZF1 GBP6 FEN1 EML2 FYN ZFP1 HKDC1 HIF1A PLAT GLUL GIGYF2
Column: BLOODA_ADV-2025-015894-mmc3.xlsx-Gene_Sets-Unnamed_54

Genes (688): KLHDC2 MRPS28 IER5 GGA3 EPC2 IFITM3 EEF1G F8A1 IL2RG FXYD2 EXOC4 SLC16A4 GGA2 NSF HSD11B1 DHRS7B GALR2 ERGIC3 ETFDH KCNC4 FANCG ICOS HK1 HES6 FBXO34 HINT1 CTSZ FASLG EHD4 GLDC CR2 GOSR2 MDH2 ENTPD7 GALK1 GADD45G IRF2BP1 SULT1B1 GIMAP1 FBXO10 FTO LCMT2 IFIT2 HIP1R FKBP4 GPR65 GNAQ GATC FOXM1 FUT2 GPR3 FIG4 FASTK THAP8 FLNB PHF20L1 GABPA NAGPA ELAVL1 FKBP11 EMC8 HES1 KLHDC1 POU5F1B GPR137B FARSB HLA-DRA JSRP1 FILIP1L HCFC1R1 GIGYF1 GMPS EXTL2 GPA33 PALLD IFI44L GPRASP2 FTSJ3 GDPD5 PLXNA3 PSTK HEXA FAM219B GLIPR1 LEPROT FAM13B FNBP1 OTUB2 IFIH1 GREM1 FXYD5 IRS1 GPS1 GALK2 MED23 GGPS1 KDM4C KIR2DS4 HSPE1 GABARAPL2 GLYCTK GMCL1 FLOT1 FAM117A GMIP SIRT1 ELP4 CLCN3 FOXB1 GLCE ENO2 HPGDS FERMT3 IPO4 FKBPL ERMN EIF2S1 KLF11 GNPTG FAM193B GON7 PID1 PRIM2 HERC2 KCNA3 IL17RC IRF5 HAL SEMA6A HAUS8 FZD3 PCDH1 KIF16B ETF1 HEG1 FGGY IQSEC1 HINFP F8 FAM20B HABP4 GIMAP6 FCGR2B EXOC6 FKBP5 FANCE ICAM2 FAM3C MCM7 FMNL2 HCK GLO1 GPR183 GAR1 EXT1 CST7 GSTK1 GAB3 MRPS23 DPY19L4 MTMR7 GPATCH4 FNBP4 HLA-DOB GSDMA GOLPH3 MKRN3 CLSTN1 GCA FMO5 FES ELP1 HIVEP3 CTSO GADD45B KCTD2 KCTD17 GPS2 GALNT2 GALNT3 MMACHC HDAC5 LILRA1 RBM12B GDPGP1 HYOU1 FANCA CRKL TSLIG3C ELK3 HBEGF ERO1A SLC50A1 HLA-E NFKBIL1 SMYD3 IRAK2 DSEL GPR143 GSN GLTP GCLM TIMM23B HNRNPLL GZMM FNIP1 ENO3 IFNGR2 SAXO6 GEM NPHP3 FLOT2 GNA15 SLC16A11 JMJD6 GTF3A ETFRF1 GZMA GCLC SEMA5A FICD IRF4 PLEKHA5 HACL1 KDM7A EMP3 FCHSD1 GRINA KIDINS220 GTF2F1 ERLIN1 GDI1 FERMT2 LARP4 LSS GAS2 INPP5B GFER GLE1 GTF2E1 DOCK5 IMPDH1 CDS1 IRF1 FBXO21 IL4R IGFBP4 HAUS3 KLRC2 GAPVD1 HDDC2 IL17RB FYTTD1 IFNG DNMBP FRMD4B GNE GNB1L LCK EIF3B GAB2 HNRNPA1 ISCU EAF1 CORO1C ETS1 GSR HOPX ELOF1 F2RL2 FBXO22 GABARAPL1 IFITM2 OSBPL1A GPALPP1 GTF3C1 IL10 DCPS G3BP1 HEATR1 HOMER2 LYRM2 IKBKB ELMO2 PEBP1 LSM11 KLF13 GOLGA7B DNAH8 FRAT2 GNAS SEC11A IFI35 EEFSEC EIF2S2 IDH3A FRMD6 EIF2AK3 FAM120A CSNK2B FAM53C GTF2H4 GAL3ST4 FKBP1B GPHRB ETS2 FAF2 ITIH4 FCGR1A FEN1 PGPEP1 HIPK2 FAM107B GIMAP5 GPT2 GRAMD1C INPP5D HLA-B GABPB1 DKC1 EMB EEF1D GOSR1 FYN GTPBP2 GCSH GNAL FAM216A GADD45GIP1 HNRNPC HSPA14 GLYR1 ERCC1 DPP3 GM2A EMC9 FAU HAUS2 FADD GNL2 LDHA HNMT GRK5 G6PD IL18R1 FOSB DNAAF2 GNB2 GFI1 FLAD1 PLBD1 RPL22 MCAT EFNA4 GLA EXOSC7 GUCD1 IL24 HIF1A IL1B GADD45A GNG7 GNRH1 FEZ2 GIPC1 GPR18 EXOC5 FAS FRAT1 FIS1 GNA13 FASTKD2 HIRIP3 CD40LG FOXN2 IL2RA PCSK5 GOT1 GPI ZC3H4 FAM50A IL17RE PLIN5 EIF4EBP2 ECI1 EVL GID8 HBB GNL3 F2R DPP8 EXOSC6 HHEX PTCH2 JAG2 HK3 HCST CENPN LHPP FHL3 GPR171 PLEKHG1 ERP44 LHFPL2 GOLIM4 GLIPR2 HEBP1 EARS2 EGLN3 FAM53B IL2RB MAP3K8 MAEA FBXO42 IDH3G IDE FAM43A HLA-DMA DNTTIP1 FBL GAS6 GSAP GANAB FADS1 GPD2 GRIPAP1 FANCB NRP2 LPCAT4 FBXL4 GSTO1 HCLS1 ECHDC2 DPF2 OPTN HSD17B11 FUBP1 HLA-DMB EMC3 ITGAM LIN7C IPCEF1 HELLS EXOSC9 FBXW4 GSE1 MYLK4 GNPAT HIBADH SLC43A3 IRF9 PVRIG HDLBP ENTPD1 HAT1 PTTG2 IST1 FOXJ3 FANCD2 EEF2K ESYT1 EXOSC5 HADHB HEMGN GLCCI1 EPS15 TNF EME1 JUN HRH2 ZNF418 DGKA FCMR HADH GCH1 HSDL1 FGFR2 FCRL1 HMGN5 ESF1 KRIT1 ERCC4 IRF7 HM13 ERI2 GGH FAM174B GCAT EXO1 DDX18 EIF2B5 JADE2 HSPA1A GVQW3 FYB1 GYPC XYLB FHL2 KLF7 IFT43 ERCC6L FAAP20 GRHL1 FOSL2 GOLPH3L ETHE1 HSPG2 IGFBP6 LFNG PIM1 NBL1 FAM117B FABP5 FYCO1 ETFB EXOSC10 FN1 FARSA DDIT4 MINK1 GZMB MGAT4B GCN1 HDAC4 GPD1L ETV3 KIF9 GZMK INPP5K ENO1 FAHD1 EPC1 LRRC61 JAK2 GPN3 RNF214 ESD NLE1 FNBP1L ICAM1 GBP4 TSLIG3A FHIT HSPA6 FBXL3 GHRL KIAA1671 GPR155 LEF1 GALE ELL3 GKAP1 FRS2 GPCPD1 INSL6 IL7R E2F7 ELOVL5 LILRB4 GATB IFIT3 GPAT3 EXOG ITGAX TMED1 ELF4 HEMK1 ERRFI1 ERH HMGCS1 IL1R1 EXOSC2 PHEX HSPA1B DUSP2 OSBPL7 GP5 CST3 IER3 EFHD2 LRP1 KIF20B FDPS HERPUD1 FLT3 HNRNPH3 DNAJB5 DDX50 GPHN IVNS1ABP FAM78A EIF4G2 FNDC3A FTL KIFAP3 ERG28 EVI2A FAM174A SLC5A3 GRPEL1 FASTKD3 MORF4L2 DNAJB11 MAD2L2 F5 INTS14 IQCH FKBP1A FEM1A LRPPRC GRWD1 GMFG GALNT6 EIF2A IP6K1 KCTD15 FGF9 GTF3C4 NAP1L2 HSP90AA1 EIF4A3 ILF2 SPATA7 JUND NDRG4 GNS FASTKD1 IL6ST GTF2B CRY1 HBP1 EXOC2 GRAMD2B HECTD2 FPGS HOOK1 GTSE1 FRMD4A GEMIN4 FAM177A1 ESPL1 KLRB1 NIPSNAP3B EOMES GNGT2 FBXO30 GIT1 TPX2 FUBP3 EEA1 QTMAN GYG1 EZH2 GPR15 HMGCR EHD1 DGCR8 HSPA5 GTF2IRD2 GPX4 GET4 PNMA3 FAM76B FGD2 GPC2 ELAC2 DUSP4 FEM1B GNPNAT1 KRT72 FBRS HMGN3 DHFR GDPD3 GSTM3 GATA3 FAM8A1 IKBKE INTS7 EVI5 HNRNPA2B1 RAB36 ELOC DNPH1 IER2 GNLY FKBP2 DUSP10
Column: BLOODA_ADV-2025-015894-mmc3.xlsx-Gene_Sets-Unnamed_55

Genes (710): IRF9 EMILIN2 EHD4 SACK1D SACK1F F8A1 LAIR1 FCMR ZRANB1 GNL3 GNA12 FBXL3 GNAO1 FAM76B FNTA GGNBP2 GSTM4 ENOPH1 FRYL HGH1 GIMAP6 FASN FEZ2 KPNB1 GALNT3 JOSD2 SEPHS2 GEM SEC14L1 NDUFA1 IRF2BP2 ELAVL1 LIMS1 RNASEH2C F2R PA2G4 HSPA8 CTSA GGT1 GSDMD GRAMD1B GLRX HACD3 GPSM3 HDAC4 SLC25A3 GGA2 KAT6B ILF3 ZNF497 HSD17B4 GRHL1 INSR CLTCL1 ELK3 GNPTG MPHOSPH9 KMT2E GSK3A HPSE IL1B HADHA GPRC5B POMT2 RALGPS1 HIVEP3 IFI35 FAM204A GDPD3 ENTPD6 HLA-DPB1 DLGAP5 IGFBP7 GPAT3 GBP4 FEM1C HIVEP2 INTS5 FAH GMFB IFI44 FBXW8 GADD45A DTL FABP5 CEP164 GBP6 ISG15 EIF2S1 IGHMBP2 GPM6A GRAMD1C GSN IGFBP4 GREM1 HCN3 IFITM3 NCALD KDM7A GINS4 GPKOW GAS2L1 EIF2B2 IRF3 HLA-DOB GZMB G2E3 ELOVL6 ELL2 KLHL34 GRB2 PIGN IBTK HPCAL1 PAPLN IRS2 EVL PLCL1 HIRIP3 GTF2B GLA FAM53C GAB3 GALNT11 FKBP3 CDC26 HSPD1 CELA1 GDPD5 HELZ2 RAB15 FRAT1 GPR171 GAREM2 FADS2 DENND5A GRAP2 EIF5A RAD51B CTLA4 EXO1 IGSF8 ERRFI1 GCLM GPR34 TMEM115 GCC1 FRS2 GFI1 FXYD7 FOXO1 MTMR1 FIGNL1 ROCK1 HSBP1 GOLPH3 HOOK1 ETFB IRF2BPL GNPTAB ESPL1 HYKK HK2 HABP4 DMPK GNB1 ELP5 GCLC FBXO6 DR1 GADD45G LRRN3 GATA3 E2F8 ECI2 CTSC ERGIC3 FTH1 FAM78A FUT2 GIMAP8 GRINA FBXO24 PCCB PARP3 MOB3A LIG4 FKBP1A GIMAP4 EPB41L2 PPM1L IL16 HSF5 FAM20B PJVK CRBN NEFH FEN1 ENDOD1 CSGALNACT1 GSPT1 EXTL3 HPGD GLMP FBXO41 GMEB2 LACC1 KBTBD2 EIF3B FAM162A FANCM GSK3B HSP90AB1 IKZF1 GNL2 KLHL22 FRMD6 GPX4 FUT4 IRF7 LIG1 FCF1 GATAD2B ETF1 HIP1R GPR108 FNDC4 EVI5L DENND6A FSCN1 HAS3 KAT2A HSPE1 ITPRIPL2 GAPDH TNFAIP2 DOHH GRWD1 IFITM2 KLF2 HNRNPU FRG1 SPINDOC KDM6B PIEZO1 GTF2H3 HAUS7 FITM2 LRP6 CSTA FAM3C GAK LRRC56 FRMD4B FAM13B GPR155 HES6 ELP2 GTPBP4 FGR HM13 FLOT2 GK5 FAM111A INPP5A HSP90AA1 EME1 SLC4A2 FCHO1 FTSJ3 FCRL1 HK3 HNRNPH1 ITGAX FLOT1 FYN FAM219B FASTKD2 GPD1L DNMT1 FCGR2A FMO5 IL11RA IZUMO4 G6PD REV3L FHOD1 HIF1A IL6R GSTO1 GEMIN6 L2HGDH GPBAR1 MKNK2 ILK ITGA4 FAM89B IL12RB2 FDFT1 EIF3A HSD17B1 EMC9 GPBP1L1 DOCK11 GNG2 GGPS1 SUN1 FLYWCH1 GSR IRAK2 PLEKHM1 GCHFR SNIP1 HDAC9 DMTN ERO1A METTL6 EIF1AX IWS1 LHPP JAK2 FGD2 FLNB FASTKD3 IL10RB GTPBP8 HSDL2 HLA-DOA GLO1 HIVEP1 IFNLR1 FBXO3 EFL1 FNDC3A NKD1 ITGA5 FBL IQSEC1 GYG1 DNAJA1 GLIPR1 ETNK1 IDUA PHLPP1 GANAB GADD45B GALNT12 FAM216A FDXR FOXN2 FBXO33 GMIP IFNAR2 TINF2 FERMT3 GGH EMP3 JAK1 JUNB HBB IFT88 LGR4 KDM3A GPA33 G3BP1 FAM43A GOLIM4 HAUS3 MATK HLA-DQA1 GEMIN4 ITGB7 IER2 MAFB FH EPHX1 EI24 EAPP IGBP1 IL18RAP GPR183 HYOU1 HIRA GLB1 ERLIN1 EML4 GOLM1 HS3ST3B1 IL2RB ESYT1 GPHRB HMGN3 GOLGA2 GPRASP1 DPY30 FYTTD1 GK GZMM FKBP4 GUSB EFCAB14 HIGD2A HMGCR IFI27L2 MAP1LC3A GREM2 HCAR3 FAM120A GON7 FNIP1 ERGIC1 LRRC59 GATAD1 JCHAIN GOSR2 FBXL12 IPO4 MOB4 IGF2R DCAF11 ITGA7 TRIP13 ETV3 GNAQ PKMYT1 FASLG PRRG3 IFT38 IFRD2 FBXO28 IPO8 GNAI1 GIMAP7 GPX2 HLA-C FAM114A2 FRMD4A NOL3 GDE1 IRF8 ENPP2 IFI30 KCTD5 FAM3A FPR1 KANSL2 GEMIN5 RASGRP3 FKBP14 HSBP1L1 TPR FCGR2B FGD3 GP1BA MMD EMC8 EVI2B IL21R HLA-DRA GPS1 HBEGF FRA10AC1 FAM168B GLIPR2 SPATS2 MRPS25 SIRAL2 FAM120AOS MAGOHB GCNT1 MAGED2 EIF2D INPP4B KRT18 GFOD1 KLHL24 HMGXB3 HINT2 GET4 LRRC42 IER5 GPR160 GALNS GALNT10 MGA PLPP2 EHD3 JAG1 GRIPAP1 HLA-DMB GBP2 GPR137B GDPGP1 GOLGA1 ERF G0S2 NDRG4 KIAA0513 EMP1 DYNLT1 ETV6 LRRC28 HNRNPA1 EGLN3 FURIN FAM117A GBE1 MRPS7 LCP2 ESM1 GPAA1 HERPUD1 LSM14A GLMN HEMGN FAM110A SLC1A5 SLC22A23 GPATCH2 FLT3 GPR35 POU5F2 KAT6A LTBR IMPDH2 FCER1G HMGN4 LYSMD2 FAAP20 PPP2R3B ENY2 NCOR2 HEATR6 EZH2 HAL EXOC4 GCAT KCNK6 ERGIC2 FLII ECE1 JAM3 HSPA9 DTWD2 KIR3DL1 HEBP2 ENTPD7 TNNC2 FXYD5 HEXA IL18R1 FSTL3 ESF1 KCND3 IFI27L1 LLPH DCTN2 GTPBP3 HLA-E METTL21A FAM120B HTATSF1 FGFBP3 ICOS PAQR6 HCK EGR1 LIPE SVIP GSS GPR68 HEATR5A GMPPA FAM107B HMBS HSD17B12 GTSE1 F11R JRK IRF4 MXD3 FES DUSP5 LRRN2 HNRNPA3 HAAO GAS6 EZR IFRD1 GALM GATB FAM117B DNAJB9 ETFA IPO13 CETN2 HES4 FILIP1L GEMIN8 HAUS5 EIF2B4 FBXW4 HAUS4 MRPL43 FAF1 ELOVL5 INTS10 EIF4A1 KDSR OSBPL7 DPY19L3 GSTCD ETHE1 KDM2A FNDC3B GIPC1 GNPNAT1 ISG20 FLI1 FBXO21 ICAM2 EPS8 FBXO30 GSTK1 ERMARD EMB GNPDA2 HIC1 KIF20B GNGT2 GPX7 FGF22 HERC2 GRK5 FAM228B GOLGA8A LMAN2L GPR18 LILRB2 IFI27 HPRT1 EXOC6 FASTKD1 FXR1 IKZF5 GART EXOSC3 ZNF276 GORASP2 KLHL26 RAD54L HSPH1 HSPA1B FOS HACD4 EMC2 HADH GALNT2 HS2ST1 KAT8 GID4 ITPK1 HPS5 GGACT GSTM1 IKZF3 HADHB FNTB GABBR1 PADI2 PMEL GPN1 GABARAPL1 IFNG FARP2 KLF3 HNRNPH3 GYS2 SLC67A1 GOPC FLVCR1 DHPS ERH FBXO22 FIG4 FLT4 GALE GPAT4 HK1 FANCI GPR174 KMO REEP6 FAM53A KBTBD3 NTRK1 COX17 GSAP FBXO38 FPGS IQCC HNRNPUL2 FAS NSMCE1 FBXO42 FUCA1 FPR2 MARCKS EOMES PPIL6
Column: BLOODA_ADV-2025-015894-mmc3.xlsx-Gene_Sets-Unnamed_56

Paper: PMC12305223 (part 8 of 27)
